Paper: PMC9517030
Source: Rummagene, which extracts columns of genes from supplementary tables. Genes are given as human symbols even where the study used another organism, and not in the table's order.

Column: ijerph-19-11800.nxml--Latent_Variable
Caption: As **Table 2**  Results of the Confirmatory Factor AnalysisTSDSCDSC2DSC3DSC4BOBO2BO3BO4CSCS2CS3CS4
Genes (5): CLSTN2, CS, DSC2, DSC3, MYOZ3
